Paper: PMC7053061
Gene lists read by software from the paper's tables and supplementary files (Rummagene). Names were converted to human gene symbols, whatever the organism studied; row order is not kept.

Column: 12863_2020_Article_829.nxml--Target_genes
Caption: Primers of the selected genes were designed by using the oligo 7 software (Table **5**)  Primers used for real-time quantitative PCRSCD1FASPPARGSREBP1GPATAGPAT6ACACAGAPDH
Genes (7): ACACA, FAS, GAPDH, GPAT4, PPARG, SCD, SREBF1
